Gene lists read by software from the paper's tables and supplementary files (Rummagene). Names were converted to human gene symbols, whatever the organism studied; row order is not kept.

Genes (8): YTHDF3 HNRNPC YTHDF1 RBMX YTHDC2 YTHDC1 YTHDF2 HNRNPA2B1
Column: ijo-62-1-05452.nxml--function
Caption: in PC, in an attempt to broaden the current understanding of this post-transcriptional modification (**Table III**)  Role of m6A in the pathological stage and poor prognosis of pancreatic cancerMETTL3WTAPFTOALKBH5YTHDF2IGF2BP2LINC00857CLK1↑□Structuralswitch

Genes (6): FTO ALKBH5 IGF2BP2 YTHDF2 METTL3 WTAP
Column: ijo-62-1-05452.nxml--Initiation_factor

Paper: PMC9699722
